Paper: PMC11788147
Source: Rummagene, which extracts columns of genes from supplementary tables. Genes are given as human symbols even where the study used another organism, and not in the table's order.

Column: fonc-14-1455255.nxml-Table_1-Biomarker_gene_s
Genes (26): RASSF1, TBX5, CELF4, POU4F3, ZNF662, GALR1, ZIC1, HAAO, ZNF454, CDO1, HS3ST2, MME, ASCL2, BHLHE22, CDH13, GTF2A1, MAGI2, GHSR, HOXA9, NPY, HAND2, H4C6, HTR1B, PCDHGB7, ADCYAP1, SST

Column: fonc-14-1455255.nxml-Table_2-Biomarker_gene_s
Genes (18): CDO1, GALR1, ADCYAP1, HOXA9, GHSR, HS3ST2, ASCL2, SST, ZIC1, CDH13, HAAO, HTR1B, RASSF1, NPY, GTF2A1, HAND2, BHLHE22, MME

Column: fonc-14-1455255.nxml-Table_3-Biomarker_gene_s
Genes (9): ZIC1, CDO1, SST, CDH13, GALR1, GHSR, ADCYAP1, BHLHE22, HAND2

Column: fonc-14-1455255.nxml-Table_5-Biomarker_gene_s
Genes (10): SOX1, DPYSL4, CDO1, AJAP1, ZNF177, TMEFF2, HS3ST2, ZNF454, HOXA9, COL14A1
